Paper: PMC9259241
Source: Rummagene, which extracts columns of genes from supplementary tables. Genes are given as human symbols even where the study used another organism, and not in the table's order.

Column: ECAM2022-5160329.nxml--Genes
Caption: binding energy of berberine with 10 core targets ranged from −3.08 to −5.77 kJ·mol−1 (**Table 5**)  The results of molecular docking analysisMAPK8EGFRSRCJUNMAPK14AKT1MAPK3MAPK1STAT3MYC
Genes (20): RELA, RAC1, CREBBP, JUN, SHC1, STAT3, MAPK3, FOS, ESR1, MYC, TP53, MAPK1, EGFR, EP300, IL6, MAPK8, SRC, TNF, AKT1, MAPK14

Column: ECAM2022-5160329.nxml--Target_name
Caption: binding energy of berberine with 10 core targets ranged from −3.08 to −5.77 kJ·mol−1 (**Table 5**)  The results of molecular docking analysisMAPK8EGFRSRCJUNMAPK14AKT1MAPK3MAPK1STAT3MYC
Genes (10): MYC, AKT1, JUN, EGFR, MAPK3, MAPK8, SRC, STAT3, MAPK14, MAPK1
